Paper: PMC11352561
Source: Rummagene, which extracts columns of genes from supplementary tables. Genes are given as human symbols even where the study used another organism, and not in the table's order.

Column: brainsci-14-00737.nxml-Table_1-Unnamed_0
Genes (16): RELN ESR2 ACSF3 CYP2E1 HTR2A SLC12A5 IRS2 HTR4 PPP2R2C SHANK3 GAD1 OXTR FMR1 APOE ST8SIA2 SLC6A3
